Paper: PMC10144549
Gene lists read by software from the paper's tables and supplementary files (Rummagene). Names were converted to human gene symbols, whatever the organism studied; row order is not kept.

Column: microorganisms-11-00878.nxml--Oligonucleotide_Sequence_5_-_3
Genes (5): CTSG, FBN2, GC, GLS, QPCT
